Gene lists read by software from the paper's tables and supplementary files (Rummagene). Names were converted to human gene symbols, whatever the organism studied; row order is not kept.

Genes (553): NUSAP1, MAP3K15, PSMD12, CLTRN, CDK5RAP1, SPAG1, SPIRE2, PDE6G, OR2W3, RAB6A, ZFYVE9, DNALI1, TTPA, TNRC18, IFNA5, BMP7, GNPTAB, F2R, PLCB3, EPHA4, HLTF, PLIN5, HAVCR1, SKA2, ANXA5, CTNS, ADAMTSL2, UCHL5, STC2, ARSB, ALKBH5, SLC3A2, GNAS, PAN3, EIF2B5, SFRP4, IRF3, CCL2, METAP1, CCR7, PIKFYVE, CLN8, ROCK1, HOXB6, NFE2L2, CASQ2, PYCARD, ZNF611, RBPMS, CDH2, DNM2, CNR1, LRRK2, CLDN2, ISL1, WNT5A, EDN1, BABAM2, PRKN, PDGFC, PDPN, CSRNP2, NPC1L1, ETNK2, CDK2, STXBP5, STING1, RHCE, GLI2, ZC3H12A, RPL39, ESR1, KLF1, RB1, BUB1B, PIP5K1B, IFNA14, DAB2IP, ADIPOR2, ARL6, XCL2, PPP2R3A, TNF, SARM1, NIPBL, FNBP1L, LAX1, IPO4, VCAM1, CBFA2T3, BANF1, PTGER3, NDRG1, CCDC39, PRKX, ATF4, MED1, EDAR, SPINT3, THNSL2, BCL2L11, MCM6, KIT, PRNP, RSU1, SESTD1, PIP, NPM1, SLC2A2, ELANE, ING2, ZIC1, ZNF639, IL6R, VAMP2, SSH1, CNTF, PKD2, NCOR2, ADPRH, SLC30A5, ADRA2A, MTERF4, AACS, GPD1, TTN, NR4A2, DPT, MTF2, HILPDA, PPT1, FMN1, BCL3, APBB1, TMEM107, PDZK1, PDE1C, GATB, RPS3, OR10G4, GPR34, LTA, PACS1, NPRL2, MRPS7, STON2, LLGL1, TOR1A, CACNB3, EIF2S3, TAF3, TBX2, IGFBP2, MAEA, ERLIN2, DLX3, ORM1, WDR81, ADRA1D, PRKAR2B, PIK3CB, AJUBA, COPS8, PDZD7, PSMB5, CHSY1, FARS2, TREM1, SETD1B, UROS, MDFI, RILPL1, ALAD, TRIM62, CD1D, HNF4A, RNF152, NDUFS6, ADAM12, FKBP1A, KIRREL1, F10, RPS6KA1, NDRG4, UBE2Z, DDX50, GAPVD1, ACSF2, PAM, SGF29, ACTN2, FGD2, E2F8, ITGA2, PODNL1, SLC6A18, ACKR3, ANXA7, SMARCC1, TLR3, IL1B, COX10, HLA-G, NODAL, LRP5, RAB34, SIRT1, DRD4, RAP1A, HSP90AA1, GJB4, PAFAH1B1, SOX4, CXCR1, MPP7, CILK1, ABLIM1, TNFRSF21, CERS2, GGT5, CALR, HLA-DRB3, MUC3B, CUL4A, ANXA2, SYT3, BCL6, MYO1H, MAJIN, DUSP9, BIN1, STIL, MRPL23, KCNJ11, XRCC4, SELENOI, GLP1R, TCF3, AMPD1, STK39, MRPS10, LHX3, DNMT3B, PTGER1, MYO1E, CYB5R4, RAG1, RGPD6, CHERP, EXOSC2, TET1, CFTR, IL2, RDH11, KLHL17, PDE3B, SLC5A4, KCNG2, ADGRL3, TFAM, LMNA, TRPV5, TNFRSF13C, DIRAS2, NRG1, STXBP3, TXK, CYP11A1, SOX9, DRD1, SYT5, SLC6A13, NEURL1, GPR65, LPXN, BET1, UBB, SPTAN1, MED25, FOXN4, OR4K1, SPOCK1, USB1, BACH1, PPP1CA, P2RX1, PARK7, RAC2, PENK, PSMB2, BMI1, SKP1, PF4, PTTG1, PPFIA3, TRIM72, GAS2L1, TENT4B, EPHB3, NOC2L, NINJ1, CHRNB3, OR1M1, KDM5A, LPO, CALM2, CCNB2, CRYAB, NR1H2, TMEM38A, POU3F1, TH, DUSP19, AZU1, KCNC1, PPP2CB, SLC1A7, WIPF1, TACR1, EIF4G1, PADI6, AREG, TLN2, AVPR2, CHRM3, ANAPC5, STAT5B, AGR2, GMFG, APC, CTTN, PAK1, ENPP2, CAV2, GFPT1, FYN, SMAD4, PDGFD, RAF1, PLA2G10, ATP6V1D, ITPR3, CFAP20, WAPL, LYN, PAQR6, SV2B, SPX, GHSR, SLC6A4, LILRB4, ARHGAP4, S100A7A, RREB1, FOXP3, RAC1, ID2, HTRA2, KIF13B, LAMTOR1, SMPDL3A, ID1, GNL3L, DHX38, ACAD9, PLK2, IFNG, SLC10A3, ACSM1, NGLY1, RAB21, MPC1, DOCK6, JAK1, GSN, B2M, CD40LG, HEXB, CYP2C9, SOS1, PGM5, CLEC7A, DYNLL1, TPR, CRTAM, FZD1, SLC38A2, CDC42, ADAR, TRIM15, APOA2, H3C8, KIRREL2, SUPT4H1, MDC1, BCL2L14, SORD, NCKAP1L, SPINT1, WIPI2, ATAD1, PPP3CA, ITGA1, KCNJ6, F7, EPS8L1, TMED10, PTPN2, OSM, ADAM11, MRPL46, OR1L3, LDHC, MPG, CALM3, CACNA2D3, SLC25A15, CDH5, MME, PRKD1, NUP35, TBC1D9, FGF1, BCL2, APOBEC3G, UGT1A8, PDIA4, IGF1, ATXN7, USP5, PGAM2, CAVIN1, CRISP3, RARB, SYNGAP1, TNKS, ABI1, WNK2, GRIN3B, TBX1, MYH10, SLC12A4, FERMT2, NBN, USP2, ERBB4, SEMA5B, SIRT2, KCTD8, EPHA7, DYNC2I2, FGFR1, SPAG9, NUS1, ATP13A4, SIRT6, STRN3, CRY1, CBR1, NUP85, HMGA2, DIAPH1, MVK, GSK3B, CASP5, APAF1, ENTPD4, BIRC2, TRAF6, DACT3, TXNIP, P2RX7, SUDS3, LPCAT1, CRHR2, HLA-DPA1, FABP6, PCDHB16, IKZF1, CDKN1B, TEK, CDC45, PLPP1, BEND2, COL4A1, RAB11FIP5, RXFP2, PIK3C3, PRDX4, MAP3K3, CLASP1, SYCP1, GFUS, ZFP57, MAP4K5, DDIT3, MMP14, ANKRD1, SYNDIG1, SLC36A1, AKAP4, HNF1B, PPARGC1A, MDM2, LRSAM1, BYSL, IRAK4, WWC1, TRIM54, COX7C, CCL19, PSMA5, KITLG, TLK2, BAIAP2L1, POLR2G, GAS6, STMN4, PTBP1, PRDX1, ZACN, NDUFA12, RAMP1, DNAJA3, HNRNPH1, OLAH, MICALL1, PHIP, KDELR2, DAG1, AIDA, ADIG, CLCN3, SCAMP5, ASPN, RAB33A, PAK5, ANAPC16, ZNF419, NSMCE2, KANSL1, EPPIN, VCX, RTL10, MBD1, NEK10, TMPRSS6, HOXA5, PTPRM, ADORA1, RAB8B, EFNA5, PPP3CC
Column: pone.0200003.s006.txt--Unnamed_290

Genes (550): EPO, RARRES2, RC3H1, BTG1, XPOT, KRAS, STBD1, RBBP4, SLC7A9, CDC23, ZP2, CHRM1, CD4, MAPK1, SNCA, RAD18, MUL1, G6PD, RAPGEF2, MLH1, CLOCK, RAB13, MACROH2A1, CACNG6, SEH1L, ADCY3, PRKD1, CD40, TGFB2, SNAI1, RNF213, TEKT2, MOCS3, MAP3K4, OR3A2, LYN, TNFAIP1, CCL5, RAB35, PTK6, INTU, SACK1D, PTEN, DNAJB2, OR5H6, PPP3CA, ATP7A, B4GALT1, STX8, SH3YL1, MITD1, TLL2, PREX1, ATP1B1, TP73, NEDD4L, TARS2, EMX1, LFNG, GPR27, RARG, ADRB3, LYG1, PAFAH1B2, CACNA2D2, PYGM, IL18RAP, IMPACT, PAN3, BCL2L1, NFKB2, ADCYAP1, RAB33B, PTGER3, NXNL2, CAPZA1, MMP26, TRIM71, PLCD3, KCNMB2, L1CAM, LLGL2, BAX, CLK4, SLC16A13, NKX6-2, KIF5C, VDAC1, AMBP, IL2RA, ZNF157, BBC3, GATA6, UNC13D, KLK3, WASF2, BMP3, SKI, CBFA2T2, AXIN1, CYP24A1, SETD3, UNG, ACVR1, RNF138, NKAP, NUP54, CLASP2, CPT1A, PCGF2, SNRPF, SEMA4A, AIM2, IL13, HUS1, CSAG3, CTU2, EHD2, APAF1, SLC25A10, MX1, BCLAF1, ST3GAL1, ICAM1, GOT2, DDB1, HMGA1, DLGAP5, NLGN3, LST1, MAP1LC3A, HDAC2, MIF, CFLAR, GALR3, NACA, LAMB1, RAPGEF4, APPL1, CYP46A1, IGFBP1, RPL39, SCX, HLA-DRB3, ASB2, RPL3, FAM111A, SRF, PLA2G5, TC2N, ADAMDEC1, HLA-DRB5, RP1, ATP1A1, ROPN1B, PPP1CB, BLOC1S6, ANAPC2, PYDC1, ALYREF, SPTBN1, SIN3A, LGMN, OR6K2, RET, RREB1, CARMIL2, TIAM1, MAP3K15, KCNQ2, ACAD8, FGR, IFNA1, HNRNPAB, CACNG1, BRAF, LAG3, CSNK1D, DNAJB8, UBXN8, WFIKKN1, TBC1D24, CA4, RPL41, SIRT1, ATP6V1H, SRP19, HLA-DQB1, AFAP1, LGI1, FOXO3, STXBP1, ITIH2, DAB2IP, PTBP2, DVL3, HAUS3, PIK3R2, PTGS2, IMMP2L, PLEKHH2, ARHGEF10L, CDX4, UBE4B, KLC2, MYO5A, LIMA1, RPL24, VTI1A, ELANE, PCDHGA12, APOA1, BOC, WWC1, RPS2, DCLRE1A, NR2F2, CHCHD3, KIT, PANK4, ARNT2, PQBP1, RASGEF1A, DMD, TBX3, GCLC, PAPOLG, MLLT1, RBP1, ATP6V1F, SLC39A10, TH, TACR1, EPC1, FBXO43, PPP1R3C, PSMD13, BBS12, BBS4, ZNF280B, MEF2C, UQCRFS1, EIF2S2, PSEN1, ESR1, WDR77, KIF21B, MAPK3, MFSD8, SLC2A3, FAT4, ADCY7, KERA, CRISPLD2, PLN, OR1A2, GABARAP, ASS1, RAB25, NOLC1, BPY2B, IRF3, HSPA2, ABHD6, H3C7, CENPE, HEG1, COX10, PEBP1, RANGAP1, UNC5C, CTSC, KAT2B, CACNA1C, MCOLN1, TAF12, PRMT1, UBE2S, SBDS, ELF5, PAK5, ADIPOQ, ISL2, THBD, ATAD1, TRIAP1, OXSR1, TNRC6B, CEBPZ, RPS27A, IKBKB, ACTN1, PSMD10, CDK5R2, EIF2AK3, COX6A1, DVL1, RAPGEF1, SETD6, EHHADH, EXT1, LRRC70, RGS8, PAPSS2, IL17F, CHMP2B, NCOR2, PKN2, MICALL1, PSMB8, KLRC3, CCL3L1, AHNAK, ATP11B, KIF3B, PKD2, KLK5, NR1D1, TGM2, OR7G1, OSBPL10, CDK6, RAB3GAP1, TYMS, COL5A1, PKNOX2, PINK1, VAV3, TNFRSF11B, DISC1, LRP8, NRG1, GNAI3, SHH, TNFSF11, ZNRF3, ONECUT1, VIPAS39, NOS1, CXCR4, MAPT, PPM1A, RNF8, GSC, OPA1, DCTN6, CYB5R1, NKX2-1, PDGFC, IFNAR1, OSR2, RAG2, NBL1, SCN1B, CLEC16A, SMTN, DLG1, SCP2, HHATL, RUVBL2, C1RL, HIF1A, ITPR1, ZNF135, HTR2A, RNF19A, PRXL2B, SLC6A4, SH3TC2, TAS1R1, CSPG5, RECQL5, SPINK9, SSTR2, PPP2R1A, MAP2K2, UQCRQ, CALM3, SEMA5B, OR1L1, FGF10, CHD7, TRIB2, KNG1, NLRP2B, COX8A, PIGN, ABL2, SQLE, IFT88, POU3F2, SORD, PPARGC1B, SFRP1, IGF2R, EIF3A, TAF5, ATP2B1, HPS4, AQP3, ALKBH5, PRKCD, AFF4, IGFBP2, UMODL1, HOXB2, NLRC3, IL1RN, H2BC21, SRP68, SENP2, FEM1B, BDNF, GNAT2, KLHL21, PIGO, BGLAP, SLC25A32, ANK3, STX3, TUBGCP3, GOPC, SCN11A, PPEF2, PLCB2, PDZD11, KPNA1, GPR37L1, NFIL3, FZD10, DNAJB6, PZP, MUS81, AGTR1, SPATA22, NAA60, USP2, KLF10, SLC35D1, CDKN1A, MDM2, WNT3A, JUN, SPTB, PRMT2, CUTA, SOX11, C1QTNF4, DCN, TUBB, LEP, PDCD10, ATP6AP1, KRTAP19-4, NUP107, ECT2, CCND1, RASD2, BUB1, F2RL3, IQGAP2, SAR1A, LAMB3, PARP4, SIVA1, THOC1, PTN, CACNA1E, IL1B, CLCN5, KCNE4, ATP6V1B2, SHANK1, HSCB, P2RX2, CFAP54, PPP6R1, KLHL12, SLC4A1, BMP6, SYNDIG1L, CTC1, RNF167, UCN, CUX2, SRC, LAX1, NEDD4, CCN2, CTNNB1, ST6GALNAC1, B3GNT2, TMEM175, EIF3B, SORL1, JUP, SLC2A8, NDUFS8, SEMA7A, OR5AK2, CCL19, KLF4, CTBP1, BECN2, DEPDC1B, MED25, GSK3B, VPS45, ATP6V1G3, ATP2B4, EZR, AXIN2, RNF139, RAB32, PKD1L3, SMARCD3, SIRT4, PIGV, TXNDC8, ANXA1, CD6, CD244, H1-3, ERAP2, RHBG, RBM5, ROR2, DTNBP1, GNA11, RPS27, PTPRK, B4GALT4, SULT2B1, TENM1, EXOSC5, HCK, FAIM2, HMGCR, CXCL8, NOG, APC, MBD5, SLC34A2, SMAD5, ABCD3, UBE2E1, CCL3, PDE4D, BMP7, PLCD4
Column: pone.0200003.s006.txt--Unnamed_291

Genes (554): TDRKH, GPLD1, ADAM8, RRP36, CRK, SLITRK5, TCEA2, TLR4, HAND2, PSME2, PTPA, PLA2G15, ATP6V1B1, PSMD9, KIF5B, PDXP, MYCN, ANXA1, MEGF8, TATDN1, SYNPR, TRIM49, SPEN, NDRG2, RPS24, SASH1, TBC1D13, ABCA12, ARF4, CARM1, CES3, GFRA1, FOXA2, CLTA, GNA15, MRPS6, SRPX2, PPP4C, RPL39, NECTIN2, PSMC1, ELANE, KLHL8, LRP1, NME1, COL7A1, RCOR3, HRG, EGLN2, GMIP, PPP1CA, MCHR1, STARD8, NUP188, GOLPH3, AFAP1, CDH2, IST1, UBTF, NLRP12, CCL3, RNASEL, EZR, ALS2, PIK3C2B, CARMIL2, ELMOD2, SIRT1, SEC62, KCNIP1, ZNF304, UBE2L3, TAC1, IL4R, TXNIP, SOX9, TICAM1, LSM11, IFRD1, SRCIN1, PPP1R9B, OR2A25, KCNIP3, TRHDE, ABCD4, ZNF185, CEP192, CXCL9, SLC7A11, OR5H2, FOXK1, SF3A2, CTNNB1, OGFOD1, SOX18, DENND3, IGFBP4, ASNS, AHR, HMG20B, RHOBTB3, RANBP17, NOP58, VAMP3, LRP10, RBM20, GPR88, TIMM50, SPRY2, SEC22B, GGTLC3, DPYSL4, EGR1, ATP6V1A, PXYLP1, CRH, CD46, LEF1, NPS, CAMK2D, GMFB, EVI5L, ATP7A, NAT8, IFIT3, TSPAN2, FARS2, SLC5A7, ATP1B2, GORASP2, AP1S1, NEK3, GFPT1, TNN, VLDLR, SLC20A1, PCM1, CYLD, OR1J2, SLC6A1, SSTR4, ANXA2, RPP30, OR4C5, TGFB2, KLK8, SPINK8, ERG, KCNK3, EFNA5, JAK2, NBL1, DAB1, TLR9, GRIN3B, TUBA1C, UBE2B, B4GALT1, BUB1B, VPS4A, KIF2A, P2RX4, PCYT1B, GRIN2B, POLR2J, RAPGEF2, SLC8A2, H1-3, RBM15, IL6R, EML1, BMP4, DKK1, MISO1, NUP62, NEK4, SELL, CXCR5, CD40, HARS2, TGFB1, DMPK, CYP2R1, PAK3, ACP5, SHANK3, CD2BP2, GNRH1, YWHAQ, ABCB11, TRIM32, RASGRF1, DNAJA3, PSMD3, CYP2A6, KCNMB2, SNX18, FBXW11, TFRC, SHC1, ZFP91, THOC2, ANKS1B, PCARE, SLC1A4, SKP1, KCTD3, BMP6, HAUS4, BAK1, OR5T2, FASN, ZMPSTE24, DNMT3A, STK11, MAP1B, RPLP0, ARHGEF39, USH1C, BUD31, RPL36A, GHRL, CBLN4, MMS19, PREX1, TRH, IPO5, SERPINB3, ATP6V0C, NLRX1, MAPKAPK5, ITSN2, RAB25, DUOX2, TBC1D7, SRSF1, ARHGAP17, BRSK2, OR10H3, ALKBH1, H4C15, NTRK2, ACAD11, TAF1L, KCNIP4, NKX6-1, LRRK2, BSND, SPATA31C2, SYT1, GHR, COX5B, FXYD1, THAP12, GLRB, PLXNA3, FDX1, IFNA8, WNT1, PIK3R1, HOXB3, LMNA, EP300, MRI1, PKD1, BAG2, PFKP, TNFRSF10B, INKA1, BAG4, B2M, SLC22A16, IL1B, NLGN2, CUL1, TRAF6, SLC22A2, CTC1, SENP5, OR13C8, BAIAP2, HMGCS1, FGF10, OSBP, EDN1, MYO15A, FZD9, PTPN22, TENM1, CCL3L1, MOV10, GABRP, CTSZ, PTPRN2, GFI1, OR2AP1, RAB9A, P2RX7, CIB1, RBPMS, PYCARD, RAB26, ATG7, ZFPM1, GSK3B, CHMP1B, CMPK2, STIM1, MAP2K3, TCN2, CPQ, PDE7A, INO80E, PPCS, GBA2, BRAF, OTP, SAMHD1, TTLL1, NDNF, PIGQ, VASP, RAB11FIP4, ADRA2A, WNT16, NPFF, SERPINE1, AIMP1, TGFBR1, DACT1, ALG5, MELK, CCL11, SPINK7, RHBDD3, IL1R1, ANAPC13, FOSL2, SPTBN1, EP400, SLC27A2, TNRC18, SLC18A2, ABT1, RFC2, ACTR3, MFF, MOS, ZFP36L2, PIGW, COL10A1, PDK3, MAPK1, HOPX, FLRT1, ZG16, TOR1A, LIN28B, SLC9A4, IGLL5, HECTD2, SNX3, RET, PKD2L1, SP1, BMX, EIF2AK4, KEAP1, FAU, CD274, PHB1, ARG1, TFE3, SMC5, CNN1, POLR2E, SH2B2, MTOR, ADGRV1, SYT5, CDC16, GCN1, LGALS9, TAF2, LAMTOR4, SIM1, ATP13A5, PHKG1, XCL1, MMP19, PPP2R1B, TNFRSF1B, OGN, HPGD, ASPHD2, ADA, ENOSF1, DRD5, ABCB6, KCNJ10, EPO, TRPV1, SPEF1, RASSF1, MSX2, OR51I1, DIS3L, WIPF3, LCP1, SERPINB5, CLN3, FRS2, PIGY, DAG1, RGS14, DYNLT2, RPS15A, XPO1, MMAA, GNA12, KBTBD7, HLA-DRB4, ADAMTS13, DMRT1, MAP2K2, DTNBP1, HLA-F, PIDD1, CDK4, ESR1, ALDOB, KCNA1, IL4, ETV3, CREG2, PDZK1, PDPN, GZMA, NCOA3, KITLG, IRAK3, TMF1, IL27RA, NEUROD1, FER, PIP4K2C, NGFR, EIF2B3, HOXA2, PITX2, TCF3, SMARCA2, PNMA1, SERTAD2, SUGP1, SMAD1, LRRN2, HDAC9, DLX3, PDCD5, JPH4, CCAR2, HBG1, HTATIP2, DMD, MAP3K1, COX8A, LOXL2, VAPB, MAP3K14, SAA1, VAMP8, LIPC, SLC25A36, GPX1, PANX3, COX7B2, ALDH5A1, TBC1D8B, TMEM198, GABBR1, DYSF, UQCRQ, WNT5A, SLC13A5, ALG2, TXN, ZNF205, LRRK1, CLTRN, TSC2, SLC4A7, GRB2, LINGO1, CXCL2, GOT2, SLC2A4, ACAA2, OXTR, ULK4, TRAF7, TIMP3, HLA-DRB5, PSMD7, HOGA1, STAB2, PSMD14, BCL2L1, VGLL1, HYAL2, PDGFD, CYGB, ALOX12, DLL4, WASHC5, STXBP4, CASP8, CD6, NT5C1B, UBR5, TPM1, CHFR, ZPR1, VPS16, SLIT2, RRP1B, EGF, GGNBP2, PLA2G4B, FLNA, PTGER3, PPP1CC, EIF4EBP1, DMRTC2, LGR4, DAB2IP, VEGFB, CKMT1B, SUMO1, TRMT9B, CDKN2A, KRT82, ARX, TBX18, AP1B1, RBBP4, FAM110C, TRAPPC6A, SLC34A1, P2RX1, TMSB4X, ALDH3B1, CNEP1R1, FREM2
Column: pone.0200003.s006.txt--Unnamed_292

Genes (553): UCP3, PDE3B, RAB17, SLC12A5, SLK, DBH, SNX10, RPL18, STAR, MTPN, ABCC8, SOX4, APOA4, KCNAB2, RYR3, FBXW7, ABCA7, SERPINE1, TGFBR1, KPNA2, GPR33, CPEB2, NEK3, PPP1CA, HYAL2, GSN, EDN1, GH1, ACRBP, NME8, WIPF3, NLGN3, C1QB, NDUFS7, KIFC1, ABI3BP, NOTCH1, MAN2B1, ARHGEF15, LRFN1, PPP1R1C, CCL14, MAP1S, NRXN1, EXOSC9, IGF2, SH2B2, VASH2, GALC, TSC22D3, PDE4B, SS18L1, TFAP2E, CCM2, ARHGAP6, CRIP1, GPS2, CRLF1, PLXNB1, NFATC3, APOE, IFNG, RTF1, PDPK1, SLC52A1, CDK5RAP2, RPLP2, CYP8B1, PDE6C, ARHGEF7, CHRNB2, RPS5, SLC18A2, PLCB1, FZD7, XRN2, PSMC1, SLC2A5, LRRK1, BIRC5, CYP17A1, H3-3A, ITGAX, DUSP28, ETNK1, KIFC3, ST6GALNAC6, LPCAT3, INHBA, GLCE, ANKFY1, RPLP0, IFI16, ADAM17, DLG1, CARMIL2, ALOX15, ACP5, SLC39A3, ZNF280B, KL, TNS1, NOL3, DHX36, INSIG2, S1PR4, SIAH3, TACR1, CSK, CYFIP2, OXTR, TOR1A, IFT70A, RXRA, INPP5K, WNT7B, SYT7, ASS1, ITGB3, RPL35A, PDE1B, COX8C, GATAD1, TRIM27, TIPIN, NR4A1, ARID3A, PIK3C2G, POLD1, CRYAB, TXNDC5, BAG5, CXCL13, KDM5B, PTK2, SLC1A5, NCBP1, RLIM, SPATA2, TCF3, STK25, GDPD5, LY86, CHD8, NOP56, ADIPOR2, CDK7, ALDH18A1, DOP1B, CRNKL1, PLEKHF2, ERCC6, LAMA3, CYB5A, MEIS2, TUBB, OR14J1, VPS13C, SETX, TRAP1, TERF1, AP1AR, SLC7A2, RTN4R, SMC1A, CCKAR, TARBP2, ADD3, SNX4, SPACA7, PLAGL2, ASPSCR1, OR52E6, FOXN4, CFL2, NR1D2, IMMP2L, CHD4, SERPINC1, CRTC2, KIF5C, TNFSF9, NR0B2, PICK1, AKT1, LTBP1, TET1, GSS, CDKL5, NTRK3, TCTN2, OPRL1, IMMP1L, LMBRD1, GRIN3A, CAV1, HIPK3, SHC1, IL4I1, RNF167, RPL38, ZBTB32, RAB3D, ZFYVE1, TAS2R46, TRIM9, PACSIN2, USP9X, POLR3G, EZH2, FZD3, NUGGC, SMARCAL1, PPARGC1A, MAPK14, TGFBR2, CYP46A1, THOC1, LMOD3, LONP1, RASSF3, GNA15, TRPC3, SPTBN2, GEM, EXOC1, PDLIM1, MRC1, GNGT1, PARN, BCL2A1, C9orf72, SLC9A1, PRKACA, ADD2, GPX1, LMO1, NLRP3, EIF3K, LNPEP, DGUOK, RIPK4, APOB, MOCS3, STAC3, HCLS1, TMPRSS2, CEACAM8, ATP1A4, MED1, KCNQ2, GABRG1, ALG5, PPIL1, ANP32E, CDC40, SAE1, MEF2C, RIMS1, THRA, RAB33A, CDA, CLIC3, TRIM67, CDC42, NAT8, DNAAF3, CCNA2, PON3, TRIB1, CEP85L, SLC22A6, TULP1, OPA1, RB1, GHRH, GRK5, SYNE2, SPI1, UNC5B, RPS27A, CD34, KLF4, ARPP19, TBX15, HFE, ADGRG3, USO1, NDUFAF5, DPEP1, HDAC1, BCKDHB, ITGA11, BUB3, RTP2, FZR1, CXCL8, BMP3, IFT22, TFCP2L1, ATAT1, GABRB3, PSME1, SPTLC2, SNAI2, CPLANE2, CD6, VAPA, TEN1, CAP1, ABHD2, TIRAP, CCDC14, H4C2, PLCG2, GIGYF2, SYTL4, SETMAR, PRKCG, IRS2, NAPB, SERPINB9, PFN4, EP300, PIK3CA, XBP1, RGS9, ARL13B, TF, NDUFS1, OLR1, IL36RN, CLDN12, NPC1, PYGO2, IP6K1, PSMA5, NR2F2, SFRP1, RHOT1, DCN, IL10RB, RPL14, TNC, INTS8, RPL15, TYROBP, IL17A, BPIFB1, CCDC78, CAPS, PSME2, MAVS, CACNA1S, PANX1, APRT, NGFR, USP17L7, KIAA0319, PPP1R2, GCNT2, DNMT1, FOXH1, SRF, CLSTN3, GPR37, CCL1, PF4, PRNP, HMG20B, PLK4, ADM, NKAP, KCNN2, AHCY, B4GALT1, CSF1R, MATN3, EP400, ABCG8, H4C1, GBA2, POU4F3, ARPC2, GRK1, CNGA3, SLC15A3, UGT8, FIP1L1, PKM, PITX2, RGL1, AJUBA, ANXA2, PTK2B, ACVRL1, CATSPER1, SLC4A8, TRIM25, SLC25A38, SMPDL3B, RPL11, CNTNAP1, CATSPER4, MAP3K13, UGT2B15, ITGB7, CCL4, HTR3D, HPSE, SH3BP5, NCAN, HLA-G, ASNSD1, AKR1B1, NOTCH4, DEFA4, RPS4X, MTRF1L, ATP1B4, SLC25A48, ANXA1, CACNA1H, GRIK3, CD14, GATA3, DGAT2, GLIS1, GTF2H1, MED9, FGF1, KLHL5, CX3CL1, CUL1, CDKN2A, STING1, ELL3, IL9, CLTC, ISL1, OPRD1, SMAD2, KAT5, KIF9, SNCA, CDC42EP3, SIAH2, SNX3, SNTA1, GAS6, TRPC6, DUSP1, H4C9, FABP7, BCL2, SCP2D1, DPYSL3, ZEB1, CCDC66, LYN, SOX9, CD3G, RPS16, C7, BPTF, RET, EPS8L1, SPCS1, BAX, PGLYRP2, IGFBP5, RANGAP1, AKIRIN1, BMP2, TP53INP1, SLIT1, SOX18, ZIC1, SPRY1, SCN5A, FOSB, TICAM1, PLPP4, ITIH1, RAB14, HMCN2, PGAM1, UTF1, C2CD3, UBE2V1, FOXA2, PFN1, CIITA, FOXJ1, ENG, PPP2R5A, PTGIS, PIK3CG, LMO7, TNFRSF10B, RABL2A, PLA2G1B, WNT3A, CD63, FBXO30, SP100, CHRNA7, PLCL2, HBE1, BBS2, SLC8A1, WDR46, ARHGAP35, ROCK1, BMP10, DHDDS, DUSP22, COL3A1, LAX1, CCL23, SHOC2, GNA12, PSMF1, PPAT, HOXC4, HOXD13, KHK, PSMA1, PAN3, PAXBP1, DAB2IP, FGFR1, CCL3L3, POU2F2, SLC2A1, DOCK2, SLC5A1, GTF2H2, STRA8, CREBRF, FOXC1, OR4K5, AP2S1, SERPINF2, KCNE2, MICALL2, SEMA4D, ADAMTS2, EPHA4, SGSM2, PTPN1, PRKDC, FOXN3
Column: pone.0200003.s006.txt--Unnamed_293

Genes (551): BLOC1S2, ATP6V1D, MTARC1, TEKT3, PPP2R5B, MAN2A1, KEAP1, CDK5RAP2, PLXNA1, UBAC1, CCL3, PRKN, EPS15, P2RX3, NDRG4, CCNA2, AK9, DHX9, CYP39A1, MAPK1, NFKBID, ACTR3, SYMPK, UBE2N, CHMP4A, SLC35A4, SLC16A12, ATG4B, DDX52, CD226, PPFIA1, PLAU, TFPT, B3GALT6, DRD2, KRT1, CLCNKB, KCNJ8, BIRC7, NAE1, TBL1XR1, NOX4, PTPRD, FEZF1, KLHL10, GOLGA2, OR1F1, RAB11FIP3, PGC, NEU1, CD163L1, DTNBP1, ID1, DAG1, HOXA2, GCFC2, MRPS21, DSCAM, CDC42EP1, CCNA1, CALCA, TMCO6, LY6D, GPM6A, KCNV1, EHD3, NOS1, OR5M10, PRDX3, XCL1, ANGPT1, SYT16, NAV1, JUN, AP2S1, LEP, KCNC1, NAXD, WNT2, HMGB1, ADAMTS8, RRS1, PHF1, BCL6, MT2A, IKBKB, RBMY1J, RAP1B, PDE1B, EPHA4, HJURP, PLA2G2A, GBX2, HP, PNPO, ITPR1, CLIC5, EGR3, RAMP1, ADNP, NR1H4, SLC6A14, RBM8A, GPR37L1, OR51G1, TAT, NDUFC2, SLITRK5, DERL2, PDE3A, BAG5, CSTA, HFE, EML4, PSMD5, TCF21, HDAC2, SLC24A2, RNPEP, CCNB2, CCR10, CD38, MRGPRE, PPFIA4, ARHGDIG, PRICKLE1, CNMD, VAV2, MAGI2, TRIM25, SUMO1, ERAP2, LY86, SPATA6, TTLL1, ABCC2, HOXA3, ANGPTL6, RAD51D, NR2F6, CWH43, TNF, CAMK2A, DLL1, VIL1, IRF4, SIRT2, RGS20, IFT20, SLC32A1, TPTE2, GPC1, OPRM1, ESR1, IRX3, CC2D1A, FOXQ1, LRTM1, ITGA7, DEFB116, ANTXR1, GALNT5, GTF2E2, LITAF, ITGB1, SGK3, PIK3R5, EXOC4, LIPC, PLCG1, DGAT2, ITPKB, CASP8, SYDE1, ZFPM2, PSMB6, MTPN, PROC, ALMS1, LRP1, SLC25A15, SULT2A1, PKD2, ABCA7, RBP4, TYRO3, IL27, HLA-DMA, IMPG2, CD74, PPP2CB, TBC1D3H, LDB1, NDUFB1, XDH, PTH, INPP4A, MAP1A, COPS5, GNAZ, PHLDB1, PRKAA1, NACC1, NTN1, NCBP2, PLAUR, RPS16, FCAR, HIF1A, PSMA2, RAC3, CHKA, IFNLR1, GRM1, SAP18, PARK7, MYF5, FLT4, ETNK2, PIK3R4, ADPRH, MNAT1, S100A13, YWHAZ, AAAS, NRBF2, CLCA4, RALBP1, CCNT2, ANGPTL4, CUL4B, LGR4, RYR2, HLA-A, UBR1, MDFIC, MMP19, RTTN, DAB1, CDC37, GPD1L, PRKCD, GNAI1, AGT, TRIM32, EDNRB, ARL13B, MAD1L1, TRPV6, WFDC1, SPOCK1, PLA2G6, LAMTOR1, TGFBR1, APC, RBPMS, SERPINF2, ARFGAP1, CLTRN, POU5F1, DNAH9, RAB40C, MAG, SYN2, CHST2, C1QTNF3, KDM5B, TNFSF14, GCHFR, MIP, KCNAB2, PDPR, GPHRA, FOXO1, CCBE1, GATA2, FCER1A, RPS6KA3, EPHA3, TNFSF4, PPBP, KLHL17, SLC3A1, SLC26A7, CAPN11, PIK3CG, RPLP1, FANCC, HPN, RPS28, UBE2D1, VPS45, SOAT1, AIF1, MTF2, FNIP1, SLC17A3, IL1A, MMP23B, LBP, PSEN1, GLP1R, ACTL6A, DDX17, ATL1, GPR22, ILK, RAC1, OLFM4, B2M, SHC1, ACSM3, NDEL1, AURKB, SLC6A19, IL6R, RAD52, KCNT2, PPP1R15A, PFKM, RAB1A, ITPR2, NEDD9, CTNNA1, ARHGAP35, NOG, GNG7, NTRK3, NBEAL2, SP100, AP4S1, POLR2L, DROSHA, SHH, GNAT1, S100A9, OR10P1, CNN3, FRS2, MYO1A, SHMT1, FSCN1, ACTN2, ZNF484, DOCK7, TACR2, MYLK4, KRAS, RASGRP4, HACD3, ATP6AP1, SPC25, RIPOR2, ASPM, CHRM3, SUB1, HCN3, PHKG2, SEMA4B, OR52E1, PLCB1, GALR2, NOD1, HEG1, TBC1D20, ADAT2, SYCN, AP1M1, POGZ, IGFBP1, NEIL2, IFRD1, ABCD3, ENTPD2, PIGX, ST3GAL2, EPHA2, IFNB1, LPIN2, TAOK3, TAAR8, E2F1, SFRP1, CARD19, FLVCR1, ETV2, GHSR, SYNM, GHRHR, IL22RA1, ANKRD28, RARA, TLR6, TUBGCP3, ADA, PLXND1, TF, RPL7A, KCNJ11, DNMT3L, PRSS2, VAV1, PCSK4, MUC1, SULT1A1, RFC4, NME5, CALCRL, ARFRP1, SLC4A10, CYB5A, ERCC2, ISY1, SERPINB10, KIDINS220, ITGA4, PAFAH2, CAVIN4, PAPLN, RPL24, FAHD1, SUPV3L1, OR4A5, TERF2, LRP6, ADSL, SLC10A6, SOCS1, CADM3, SMPD4, CROT, CAV3, APBB2, BAIAP2L1, TMOD3, MMP21, KCNQ5, KCNK2, PTPN6, CCL4, SLC30A9, PXK, VRK1, EDEM1, RPL17, NHLRC1, GSPT2, LHX5, INTS2, NKX3-1, MCF2L, ABCG1, RELN, PHF21A, LYN, MYO10, GLIS3, ISG15, CALR, AP2M1, OR2F1, ENG, MRPL21, MAP7D1, PSMC5, XBP1, ERBB2, MSTN, RPL5, MYO1C, SLITRK6, DBNDD2, LGALS9, HRG, MAOB, ARAP3, AP3B1, AMTN, DCD, IRF1, CDK13, CCL19, OXT, OMG, FKBP5, TERF2IP, THY1, AP2A2, PHF10, SCNN1G, VPS25, PARP1, CLDN5, PTPRM, PHB1, TNFSF9, PFKFB2, CHRNE, PTPN2, GLI2, CHGA, NPAS4, MTA2, SEC63, TREML2, CYFIP2, SYT11, SPTBN2, GORASP1, CD8B, TNIP1, PPARG, PHF8, ICAM1, MAPK9, GUCA1A, MPO, TCERG1L, LAMA2, SRC, INPP5K, B4GALNT1, RAB11FIP4, ANAPC16, F2, GOLGA5, ASL, IRS2, ADH4, MACROH2A1, KLRK1, EGLN3, RABGAP1L, CD81, SYT15, TBXA2R, DLG4, CCNT1, CCNB3, EGFR, MSGN1, NFKBIA, SULF1, THBS1, DNAH5, FANCA, BEST2, PAX5, CCL5, SYT10, MAP1B
Column: pone.0200003.s006.txt--Unnamed_294

Genes (548): ACOT4, OR10H3, MYO1B, PICK1, ACSF3, CD93, LAMTOR1, NTS, CCNT1, ACACA, RPLP2, TNFSF14, CSRNP1, PSMC2, SCIN, SNAI1, XBP1, MRPL44, MRPS21, RAB39B, TEX15, GLI2, GFM1, IMPG2, ETV4, LTC4S, ARHGEF2, DSCAM, GLRX3, ALDH6A1, RILP, HEPHL1, OR10Q1, GEMIN6, CCL19, ADAMTS5, ZFP36L1, PTK6, PRNP, CIB1, SLC41A2, SERPING1, IFT56, CD74, RHOJ, SOX11, OGFOD1, HDAC2, RAC2, SPATA16, WASF1, SOCS1, PLSCR1, TRIM21, ING5, SNCAIP, FOLH1, PSMD12, DTNBP1, PDHA2, VAMP1, UQCRH, CCL3L3, SHC1, RIN1, PRDM1, UQCRB, SLC1A1, NSG2, APC, POLR2G, SOCS5, GPR17, RPE65, AHCYL1, CCR7, ACSL1, GRIK2, PLK4, HEG1, CHGA, RGL2, MEF2C, HMMR, SLC19A1, BCL2, MCOLN3, WBP2NL, ABCC4, SYNJ1, NR2C2, LRP4, OR51B4, VIL1, GABPA, F5, CSNK1D, CENPW, DMRT3, CRIM1, DRD1, ABCB11, ARX, GCNT4, CLIP3, PLA2G1B, CXCL8, ENDOG, SLC3A2, NUP54, OCA2, PGLYRP3, CUTC, COL1A1, COMT, ATP7A, MEP1B, OR5H2, HIP1R, CEBPB, PCGF2, PVR, UBB, CYP27A1, BIRC2, FUS, FES, NIBAN1, KISS1R, ITPR1, SETMAR, DVL1, PLOD3, OPRD1, FLRT1, HCAR2, TTYH1, SPOUT1, TAS2R8, USH2A, PKD1, LLGL1, PIP4K2C, MCRS1, PSMB4, LPXN, AXIN1, ADORA1, TICAM2, SLC34A1, JSRP1, NKX2-1, CA4, SRF, SYNE1, APOA5, GHSR, EP300, PSTK, IKZF2, PI4K2B, POMK, GNAI2, PIH1D1, CDK16, PRKAA2, CHRNB2, U2AF1L4, OTC, CD300A, PCM1, ADGRL1, ACSM2B, TADA3, ISL1, TAOK2, CTDNEP1, RAB21, ARHGAP4, NOG, ADRA1B, EXOSC10, TET2, HYAL2, TSG101, C1QBP, MRPL1, IFT172, HMBS, MTRFR, CCNB1, EYA2, CACNB4, CNIH1, HECW1, SOCS2, ARHGAP33, CORO1A, STOML2, NKX2-2, DYNLT4, CCL4, USP6NL, HBB, PTTG1, AP2A1, SYVN1, KANK1, ARL13B, RELB, MKNK2, SRMS, MASTL, WFDC1, UBA52, ZNF549, ATP6V0B, EPGN, SLC1A3, PFAS, INTS10, CARD8, NR4A1, S100A14, ULK3, TLK2, STX8, MEGF8, HSPB1, MTSS1, SLC6A4, SH2B3, HAND2, RFWD3, BRMS1L, DAB2IP, TARBP2, TAF13, OR2D3, ARFGEF1, RYR2, SRCAP, APBA1, YKT6, CGA, RBPJL, SLC26A1, MTO1, SRC, TMOD3, UBE2C, BTRC, FAM3D, SYN3, AKR1B1, PTGER4, AGT, MSH6, CSPG5, NEFL, FCER1G, COL8A1, ALYREF, CCL27, KCNC2, SPTBN2, CUL1, RET, AGTR2, IRX2, PSMD7, CSK, NPHP4, PIGC, MPDZ, EIF4E1B, ATP6V1F, POLR2K, ERC2, GLRX5, IL15, VPS35, KLHL41, ATP1A2, EZH1, PFKFB1, PLCG1, FFAR1, HPN, OBSL1, RORA, KY, CENPC, SRI, GCNT1, LPL, ADRA2A, RESP18, AKR1C1, EZH2, RBPJ, BARD1, FUZ, NEUROD6, NOL3, IL11RA, PRDM16, FAT3, STAU1, ENO1, EPB41L2, NLGN4Y, TAS2R14, ZNF382, PTDSS2, SELENON, KDM5B, PHETA2, DYRK2, OR5P2, ASXL2, DMD, STAT5B, FARP2, VPS4B, BRCA2, NNAT, DHFR2, NLRC4, STXBP1, FEZF2, GATA1, PDE6G, ATP10D, CYP17A1, SLC39A11, PDGFRB, CD40LG, PAPSS2, DENND5A, RGPD2, HCAR3, TBXT, IKZF1, ARAP3, ALMS1, IL36G, RIPK2, PDE4D, CTR9, CDO1, RBM4, CCSER2, DOC2A, DUSP8, CREB3L3, SBDS, PPP1R9A, EXOSC3, VANGL2, PTBP2, REG3G, ACOT7, DIAPH1, RREB1, AKT2, CDKN1A, HSF1, PYDC1, DOCK8, SLC2A8, JHY, CARD18, ZNF394, COX5B, RHCG, SRY, LPCAT4, SLIT1, CHEK2, RPH3A, LHX2, CYB5A, TRPV4, CMYA5, GRIN3A, CCL7, ITIH4, IL36RN, JAK2, OR52D1, BGN, CATSPERB, PSMC5, TBC1D8B, CKAP5, FGR, JUN, RRAS2, HMGCR, DRD2, DYNLRB2, NOX3, CBX4, FA2H, TLR10, NDUFA7, CENPE, RPS27L, PRPSAP2, TXNIP, WNT16, RAD51C, F2R, PRKAR1A, SERPINF2, PER1, RAB29, PDE6B, ERCC1, PSMA3, RPL18A, ZDBF2, SLC44A4, CCN4, NHERF1, GAGE2D, HMGB1, ZNF639, FCN2, BIRC7, JUP, FABP3, ABCC9, PPP2R5C, PAX7, NPVF, CASK, BAG4, HGS, CACNA1D, TNIP1, TOMM22, BMP7, PGR, GRB2, BICD1, IL4, PPP2R2A, ADGRG2, P2RY12, ITGA7, NCAPG, SPTBN4, SLAIN2, WNT9A, SERPINE3, TIRAP, CETN3, CALM3, JUNB, SLC27A1, HSPA1A, SKAP1, TCF12, SMPD1, ORM1, PRKDC, RPL23A, RCC2, PAG1, TRDN, MED1, NMNAT3, KLF5, SEMA3B, SMAD3, ADCYAP1, UBAC2, TERT, CDC20, GFAP, CALM1, PLA2G4B, H4C2, SOCS7, HHEX, RRAGB, RAB13, SACM1L, SLC17A8, RBBP8, CDKN2B, DNAH5, DHRS9, B4GALT1, KDM4C, ST3GAL3, TSPO, FTSJ3, KLHL27, HTT, KEL, PIK3CB, SREBF1, AP4B1, SEMA4F, OR4C13, RHOT1, PRKCE, MMD, CECR2, KMT2A, PPP2R2D, KDM6A, PIWIL3, SYTL5, TESMIN, ZP3, DLX5, ELF5, SMAD4, NCOR1, WNK2, PKNOX2, PGA5, TIMM22, SPTLC2, SLC35A4, NR1D1, NCKIPSD, AREG, HSPA1B, COL14A1, ITGB1, NKX3-1, WNT1, PARK7, LGALS1, TSGA10, ANAPC15, NGFR, RSPO2, WNT5A, TREX1, CHD7, ITGAX, PPM1A
Column: pone.0200003.s006.txt--Unnamed_295

Genes (554): NDUFS3, CCNB1, RGP1, EIF4E3, IL7R, TRPC5, POLD2, H4C5, IL13RA2, EVC2, CLU, RARA, EPAS1, BUB1B, PTK7, WNT11, CITED2, ADAM33, ZMYND8, KCNE1, CTNNB1, UBE2H, AGPAT5, TBPL1, NUDT16, GABRG2, WASF1, ABCB6, AKT1, RABGEF1, PAX7, TRIM23, PRPF31, DTNBP1, SPTBN2, P2RX7, ATG5, SERPINB10, RHBDD1, EGF, ARG1, PYDC2, NPAS2, ZNF195, RPL7, PTEN, BAHCC1, LGALS1, RAB27A, CTNNA1, CFL2, CELF5, FOXF1, TNF, CACNG2, GRIN3B, ARHGEF28, GRM7, GNL1, NOD2, ATP8B1, SPOCD1, TUBGCP2, KLHL33, RNF180, FAM32A, CHMP6, MAS1, RPA4, NR1H3, CCK, RAPGEF1, ID4, PHF14, MBOAT7, TXNDC11, FN1, BCL3, SLC27A3, P2RX2, ABAT, GP5, ACTR3, RSPH1, CXCL5, MED22, CNOT7, SPINK8, APPL1, SLC25A46, C2CD4A, TARDBP, SLIT1, TRPV1, LPO, BCL2, PADI2, ODC1, TTL, VIPAS39, MCL1, ALCAM, MIXL1, TNFSF18, RAB7A, TFG, HAVCR2, UBE2V2, B4GALNT1, CAMKMT, CD40LG, CD276, ERBB2, INO80, PCCB, DOCK4, PLA2G6, SREK1IP1, KPNA5, SURF4, NYX, OR51B5, SREBF1, DNA2, EZR, SYT4, MET, CDY1B, BNIP3L, ANK3, LOXL2, MAML1, PARD3, NDUFB3, NXT1, HOXA11, BAD, NEBL, PITX3, ACTL6A, OPRPN, APC, LIN7C, TPR, KCP, DAB2IP, PTPN22, CD8A, CCL11, BCR, RGS11, PRKCI, NKX3-2, EDNRA, NFATC4, MEF2C, RCOR3, NUB1, KIF14, RIMS1, EIF2B2, IL1RAP, RNF187, KCNA6, SOX2, PDGFB, TAS2R31, PRKD2, SSB, ODAD2, MACF1, NR4A3, TPP1, TNIK, CASP2, JAK2, DSCAM, HIF1A, CPS1, CXCR4, PIGW, IL2, ALDH5A1, ST6GALNAC2, POLR3H, CYP1A1, SLC4A1, USP22, KCNQ1, DUSP12, LIMK1, NR2E3, RAB5A, KCNK3, RABEP2, PDE4B, SUMO1, MAFB, CADM2, MMP7, ALAD, GAL, EME1, H3C14, H3C11, GCH1, RGS10, TMEM109, DUSP22, NDUFV2, RAB11B, BTF3, OR2T6, SDK1, NOL6, ABR, TMEM74, CASQ1, PLA2G10, CCNG1, FOXP1, RNASE3, RBM22, SLC16A1, PPARA, BRSK2, SPI1, OR51B2, TFDP1, PRKAG1, ZNF841, SCN4A, RAB43, ACTR8, WIPF1, PPP2R5D, OAZ1, CEP89, SS18L1, GPHN, MRPS22, GATA5, HEXIM1, HIPK2, NEK6, PDGFA, UNCX, TNFRSF1B, MAP2K1, PIK3R1, CD163, TAS2R10, OTUD3, KIRREL1, FMR1, MORF4L2, SLC39A6, HPD, SHANK3, GIP, LRRK2, L1TD1, CDKN1B, CTSC, THSD7B, CDC73, NLRC5, FRS2, VPS41, CCND2, PSTK, USP48, MSX1, KRTAP27-1, NBR1, SLAMF6, PPP2R3A, GGH, ATXN1L, DNAJC19, HS6ST1, RNF20, POFUT1, FFAR3, CHRM3, PSMA4, NR0B1, SMURF1, MYL12B, NOS1, FDPS, PHOX2B, CTSK, CNGA3, PLD4, NRG1, MRPL48, MSTN, FGF17, GEMIN7, ESF1, CDC50A, ACTC1, MAGI2, OPRK1, ADGRF5, PHGDH, TIAL1, P2RX3, TSKU, HTT, FOXO6, TRIM28, ADCYAP1R1, TAB2, TGFB1, RCBTB1, SPINT3, PFKM, HSP90B1, RCN3, COL5A1, CSF1, CD83, MICAL2, ZNF384, SERINC1, ABCC1, ATAT1, PML, PIK3CG, CLASP2, H2BC14, COBL, MATN1, NINJ2, RPN1, SIX2, ATP13A3, PAX6, SFRP2, OR2T27, DACT1, TUBA3D, MICALL2, CXCL10, PLET1, NPS, CCAR2, ASAP3, WDFY3, DAXX, GDA, RHOA, ATP5F1D, CPE, THBS4, SYK, ARID4A, SPATA19, CTNNBIP1, RASAL1, EPX, BLK, BHLHE41, ARAF, JUN, CD3D, DMAP1, ATP7A, IFNA14, GAA, ESR2, MCM4, DNAJC13, EPHA7, ATP4B, SLC1A2, LATS1, PGS1, RALBP1, EIF2AK3, PAXIP1, IGF1, MED10, PKD2, SLC34A1, HRNR, CCNH, COL3A1, GPR183, PAFAH1B1, NEURL1, SLC18A1, CDC7, SHC1, AR, GNAI3, CNR1, AIFM1, EID3, PILRB, PLXNA2, SLC35B3, CXCL12, TAC1, LCP1, HTR3E, VPS11, TRPM6, CTTNBP2, ACTN1, PRKACG, NPM1, HTR1E, NHERF1, ATAD2, XCL1, KRAS, NTNG2, MMAA, HSPA1A, PLEK, SENP2, GOSR1, SERPINE1, AXL, TLR9, NTN4, NOS3, WIPF3, PAQR3, IGFBP5, NRF1, GSK3A, PDGFD, PTGER4, NECTIN3, CMA1, PCSK9, TUBGCP5, PDE3A, MOK, SOCS1, ENPP2, POLQ, RAC2, MUL1, SMPD4, KCNK2, COX10, TGFB1I1, TMC8, MRPS11, VAMP7, PLXNB3, CYP2C9, SCYL3, SPPL2B, BIRC7, IRX4, OGFOD1, SPAST, RPS4X, CUL3, UGT1A4, PGP, SNX18, OR7D2, ADH1B, P2RY2, RPA3, BNIPL, CEP126, SLC47A1, PYCR3, RPS19, C3, TBC1D20, LPAR6, KLHL27, LRP3, NTNG1, S100A9, GIPC1, ZFYVE9, PPARG, XPR1, SNX19, ADAM10, PSEN1, VPS9D1, CHRNB1, HAS2, FRMPD4, CHD7, LRRFIP1, H4C8, TFPT, SLC22A9, MAP2K7, UNC5B, LRRC4B, PIK3AP1, SLC25A33, DPEP1, RIC1, KCNV1, PPP1R3E, MOB2, MMP13, OR10J5, VCP, PNKP, HPN, IRF8, MAPK15, PSMD5, PENK, THOC5, MMD2, MMP14, SIDT2, PSMC1, SEMA6B, TNFSF4, MT3, USP28, PRKACB, AGT, CARD18, FUT1, QPRT, POMC, PELI1, WFDC2, AGER, GCK, SSX2IP, EOMES, PPRC1, HOXB5, MMP10, IFNG, ARPC1A, B4GALT5, SEMA3A, UTP15, RASA3, SV2A, SNAP23, RPL14, WNT5A, FBLN5
Column: pone.0200003.s006.txt--Unnamed_296

Paper: PMC6049916 (part 82 of 145)
